Gene lists read by software from the paper's tables and supplementary files (Rummagene). Names were converted to human gene symbols, whatever the organism studied; row order is not kept.

Genes (36): CCL2, CCL21, CCL3, CCL4, CCL5, CCL8, CSF2, CX3CL1, CXCL1, CXCL10, CXCL11, CXCL12, CXCL13, CXCL2, CXCL3, CXCL5, CXCL6, CXCL9, ICAM1, ITGA1, ITGA2, ITGA4, ITGA5, ITGA6, ITGAM, ITGAV, ITGB1, ITGB3, ITGB4, ITGB5, ITGB8, SELE, VCAM1, VEGFA, VEGFB, VEGFC
Column: koni-08-05-1581556.nxml--ID; koni-08-05-1581556.nxml--GeneSymbol
Caption: genes involved in leukocyte attraction and migration (that could explain the increased T-cell infiltration) (**Table 2**)  List of the evaluated 36 genes coding for human chemokines and integrinsCCL2CCL3CCL4CCL5CCL8CCL21CSF2CX3CL1CXCL1CXCL2CXCL3CXCL5CXCL6CXCL9CXCL10CXCL11CXCL12CXCL13ITGA1ITGA2ITGA4ITGA5ITGA6ITGAVITGB1ITGB3ITGB4ITGB5ITGB8ICAM1ITGAMSELEVCAM1VEGFAVEGFBVEGFC

Paper: PMC6492984
